Paper: PMC9063984
Gene lists read by software from the paper's tables and supplementary files (Rummagene). Names were converted to human gene symbols, whatever the organism studied; row order is not kept.

Column: Data_Sheet_4.XLSX-coding_fc1_5_0_75-Gene_ID
Caption: found 348 DEGs, including 206 upregulated genes and 142 downregulated genes (Figure 6B and **Supplementary Table 4**)  Click here for additional data file
Genes (341): ABHD17A, ABHD8, ADAT3, ADRA2C, AFAP1L1, AJM1, ALKBH7, AMH, AMIGO3, AMPD3, ANKRD1, ANTKMT, APOBEC3B, ARHGAP11A, ARHGAP19, ARMCX5, ARX, ASAH2B, ATP5F1D, ATP6V0C, AURKB, B3GNT9, B4GALNT4, BAHCC1, BCAP29, BCL3, BLM, BOK, BORCS6, BRCA2, BRIP1, BUB1B, C17orf67, C19orf81, C1orf122, C8orf82, C9orf72, CAMKK1, CAMSAP3, CBARP, CCDC124, CCDC180, CCDC61, CCDC85B, CCL2, CCNP, CDC45, CDC6, CDCA5, CDCA7, CDCA7L, CDCA8, CDK1, CEBPB, CEBPD, CENPK, CENPL, CENPO, CEP135, CFD, CHAF1B, CHCHD10, CHML, CHPF, CHST12, CHST13, CHST7, CIMIP2B, CIT, CKAP2L, CLEC11A, COL1A1, COL1A2, COL3A1, COX5B, CPA4, CRACR2B, CRIP2, CSPG4, CTU1, DDIAS, DEPDC1, DLEU7, DLL3, DMRTA2, DNAAF19, DNLZ, DNPH1, DOCK11, DOHH, DTL, DUSP23, DVL1, E2F7, EBF4, EGFL7, EMP1, EMP2, EN2, ENDOG, ENKD1, EXO1, F12, F8A2, FAAP24, FAM111B, FAM153A, FAM174C, FAM43A, FANCI, FBXL15, FBXL19, FBXL8, FBXO36, FBXO46, FGF14, FIBCD1, FRMPD3, FZD8, GAL3ST2, GAS2L1, GCHFR, GDF15, GINS1, GINS3, GINS4, GPR27, GPR55, GRIN3B, GTF2H4, H2AC18, H2AC19, H2AC25, H2BC5, HAGHL, HDAC10, HES4, HIRIP3, HLF, HNRNPA1L3, HSD11B1L, HSPA1A, HSPA1B, ID1, IDUA, IER5L, IL1A, IMMP1L, INAFM1, INHBA, IQGAP3, IRF2BP1, IRX3, ISY1-RAB43, JAG2, JOSD2, JUNB, JUND, KIAA1549L, KIF15, KIF23, KIF2C, KLF2, KNL1, KNTC1, KRT10, LAGE3, LBX2, LIN9, LMNTD2, LMTK3, LRFN4, LRP3, MAGEA4, MAMDC4, MAP1LC3A, MAP3K10, MASTL, MCM2, MCM5, MCRIP2, MEIOC, METRN, METRNL, MEX3D, MIB2, MIF, MISP3, MKI67, MMP1, MMP17, MMP28, MNX1, MORN1, MRPL41, MSX1, MTFR2, MYBL2, MYPOP, MZT2B, NCAPG, NCAPG2, NCAPH, NDUFAF8, NEIL3, NHERF2, NICOL1, NKIRAS1, NME3, NOTCH2NLC, NPAS1, NPB, NPIPA7, NPY5R, NR0B1, NR1D2, NR2F6, NUF2, NUSAP1, ORC1, PALM, PBK, PCDHGA11, PCDHGC3, PCLAF, PCSK1N, PEX39, PHLDA2, PIMREG, PITX1, PLK4, PLPPR3, PMF1-BGLAP, POC5, POLD3, POLQ, PPAN-P2RY11, PPP1R14A, PPP1R35, PPP1R3F, PROB1, PRR7, PTRHD1, PWWP2B, RAD18, RAD51AP1, RAPGEFL1, RFC4, RFX1, RNF103-CHMP3, RRM1, RRM2, RTN4R, SAMD11, SCAND1, SCO2, SCRIB, SELE, SELENOH, SELENOO, SERPINB8, SHC2, SHCBP1, SIGIRR, SKA1, SLC16A6, SLC26A1, SLC33A2, SLC67A1, SLX1A, SLX1B, SLX9, SMC2, SMCO2, SNX22, SOBP, SOCS1, SOX12, SOX17, SPAG5, SPATA2L, SPC25, STAG3, STIL, STMN1, SUV39H1, SYCE1L, TAF1B, TEX12, THSD1, TICRR, TIGD5, TLL2, TMEM102, TMEM121, TMEM151A, TMEM160, TMEM190, TMEM238, TMPRSS15, TMPRSS5, TOMM6, TOP2A, TPGS1, TRADD, TRAPPC5, TRIM6-TRIM34, TRMO, TTK, TUBA1A, UBALD1, UBD, UGT1A6, VASN, VAX2, VDR, VPS37D, VRK1, WDR76, WDR86, XRCC2, ZBTB14, ZBTB7A, ZEB2, ZFPM1, ZNF219, ZNF467, ZNF502, ZNF503, ZNF524, ZNF579, ZNF580, ZNF680, ZNF688, ZNF709, ZNF74, ZNF771, ZNF787, ZNF865, ZNHIT2, ZWINT

Column: fnut-09-870370.nxml--Unnamed_1
Caption: CDK1, CCNB1, CCNB2, CCNE1, CCNE2, and TTK in COVID-19 and LUAD (Figure 1C and **Table 1**)  All seven core genes of curcumol against COVID-19 and LUADAURKACDK1CCNB1CCNB2CCNE1CCNE2TTK
Genes (7): AURKA, CCNB1, CCNB2, CCNE1, CCNE2, CDK1, TTK
